Source: Rummagene, which extracts columns of genes from supplementary tables. Genes are given as human symbols even where the study used another organism, and not in the table's order.

Genes (941): LRRC43, KIF27, ROBO1, REEP3, CREB3L2, GLCCI1, LOXL1, AVL9, THAP4, HERC3, RGL1, HLA-B, CASTOR1, H2BC5, FFAR4, RFLNB, TMEM175, PRR5L, FUBP1, UQCC1, HLA-DQA1, ILRUN, VEGFB, FAM110D, CST6, LTBP2, B4GALNT3, SH2B2, POC1A, RSPO3, BICD2, COL18A1, NPVF, CRPPA, ATAD2B, QSOX2, EN1, PTPN14, LTBP3, STC2, MSR1, POLA2, ZNF521, IGF1, PKD2L1, MEF2D, AUH, SYT12, SKIDA1, CLEC16A, ADAMTS10, CITED2, CMSS1, JHY, CCDC33, NMT1, ATG7, SPTY2D1, MKRN2, TRIM13, ANKS3, NISCH, NFATC4, AKTIP, E2F2, CENPW, DTNB, OR2J2, FOXP2, UHRF1, SSPN, ITGB8, TRIB1, TMEM100, CHCHD7, STOML1, NCOR2, ANAPC4, MECOM, RBPJ, DENND2B, BEND3, SUFU, WNT2B, COL11A2, EBF1, ITGA11, POM121, ZNHIT6, AMZ1, JAZF1, GAK, DGLUCY, HOXC13, MBD4, PACS1, ZNF568, TAF11, TGFB2, DUT, RPS6KB1, DSTYK, RXRG, MRPL11, L3MBTL3, MAPKBP1, LAMA4, ZSWIM2, ACVR1C, ERGIC3, KLF13, WASHC3, SETBP1, HMGXB4, ZSWIM5, TCF15, PHF20, TCEA2, PARP12, MAFB, BABAM2, AOPEP, NPAS2, NR3C1, GSE1, ZSCAN2, TET2, PPARD, LRP5, NUP205, LLPH, TBX4, TRMT11, E2F3, UXS1, CAPRIN2, SCN4A, ECRG4, ABCB5, RIN3, MICB, CLIP1, TCF7L2, SPATA20, SCGB1A1, SPIRE2, SRD5A3, PCBP3, ADAMTS8, GRB10, EPO, COL5A1, STOX1, PCCB, PLEKHA1, OTUD7B, HDAC7, AKR1C1, ST7L, HOMER2, SCUBE3, PCSK5, TET1, DAB2IP, COL4A1, BMP6, GLT8D1, COL24A1, PPIP5K2, ZNF366, RBBP8, RALGAPA1, RAD51, TEAD1, CPD, SELENOP, GRIK2, HOXC4, NCR3, EPHB1, CYTL1, H6PD, CPEB4, PPIF, SLC38A11, ERLIN1, DNMT3A, SMG6, GPANK1, ERC1, CYBRD1, CAVIN1, MAP3K11, PTPRG, MBTD1, CCND3, STC1, PLEKHG4, HLA-A, GFPT2, MYO1F, OGFR, LCORL, CYP21A2, RBMS1, EYA4, FERMT1, DKK3, SBF2, RP1L1, PRDM11, PRKCD, ZNF367, BHLHE41, SMOX, SUPT3H, AP3B1, PARPBP, ZKSCAN3, MSI1, ZNF423, FBLN2, ADAMTS9, COPZ2, SPTBN2, HCAR1, TMEM184B, SPIN1, CDKN2C, PTH1R, SH3GL3, HINT3, TSPAN9, OR5V1, ZNF322, RFLNA, TMEM219, PASK, HLA-DQA2, PRRX1, ZSWIM6, RAPGEF3, EFEMP1, RRAS2, PPARG, ANTXR1, KCNT2, RREB1, FBN1, PRKG2, MMP16, MPHOSPH9, SGF29, HDAC11, CNTLN, FOSL1, PLCL1, DNASE1L2, TSEN15, TASOR, KLF6, PITPNM2, KDM4B, FKBP5, HSD17B4, ELMO3, TRIM41, DEF8, BCL2L11, OTUD4, TNNC1, ISG20, IP6K2, ADAP2, ZBTB38, CRIM1, MAMSTR, LATS2, ALAS1, ZDHHC7, TMED7, BBX, MAPK4, ADAM15, TRAP1, PBRM1, MSRA, SAR1B, LUZP1, EML6, ARPP21, ZBTB4, ZNF318, SOX5, HIP1R, ADORA1, CABLES1, EHMT2, CTU2, ACY3, EYA2, BMAL2, LYPLAL1, BTN3A2, UQCRH, ECHDC1, KCTD6, GNG2, MLXIPL, ADAMTS5, STAT5B, PAPPA, LIN28B, SLIT3, PSMA1, GRM4, STON1-GTF2A1L, TNFAIP8, CCDC71, ASTN1, COL15A1, H2AC12, FGF1, SRFBP1, FNDC3B, SLBP, CATSPER4, MON1A, HACE1, ESR1, PGP, CEBPA, CSPG4, COL11A1, PIEZO1, SLC35F5, ZHX3, GLIS2, TENT5A, NOTCH4, ITGB5, PTPN11, TRIP11, BMAL1, PDPK1, SEMA3D, RAB26, ANO1, ZBTB7B, AMPD3, WDR5, PSTPIP1, RNF157, USP3, MTOR, CREB5, COLGALT2, AHCY, WARS2, EML3, MATN3, WDR81, RARB, CCND1, DIP2B, GAL3ST1, GYPA, MYO18A, ZNRF3, DMAC2, THADA, GANAB, ERI1, ASZ1, ARID5B, USP37, CFAP251, TPCN2, EMILIN2, IL12RB1, SKAP2, UBALD2, KCNQ1, SMAD6, RABEP2, ATP6V0A1, CFH, CAVIN4, LITAF, PPM1B, RAI1, RGP1, DIS3L2, SKOR2, MYEOV, CNTN2, TACC3, PRTFDC1, TBX10, RBL2, PUM1, PPP2R5A, SYN2, KAT5, ZKSCAN8, BCL2, RORA, PAM, XPC, CCDC12, FHL2, FBXW11, NPPC, DRAM1, MYPN, KCNJ15, GPX6, PTPN9, TBX18, HOATZ, PEPD, TRH, HHIP, MED20, SHLD1, IGF2BP2, GIGYF2, KIZ, MNS1, NCOA2, DNM3, UPF3A, WHR1, EPB41L1, PRKAR2A, ATXN1, WSCD2, COL6A5, CSTPP1, MPPED2, ZC3H11B, LEPR, NCKIPSD, PDE3A, SYNE1, MICA, GORAB, SBNO1, MSRB3, HMGA1, FIGN, RNF150, HOMEZ, ADGRV1, IGF2BP3, STX1A, ADAMTS2, ZNF678, MUC22, SHBG, USP49, ADO, ITIH1, JUND, AQP1, HOXC12, TWIST2, ABHD5, COL6A2, PDE4C, LYZL1, CHRNB1, CPA1, ZNF354C, KNL1, SERPINA1, HAPLN3, CCN1, EXOSC9, SKIC2, TMCC1, SOCS2, ADH1C, AHNAK, ATP2B4, PCGF5, SPSB1, ADAMTS6, NRDC, BMPR1A, CRISPLD1, VRK2, ZMYM4, ADCY3, FOXP1, SSC5D, APOC1, ATP13A2, ZNF341, SLC25A37, GRK5, PML, ASH1L, BICC1, NUCB2, SLC17A1, CDC42BPB, GLI3, GMDS, NRP1, FILIP1, UBE2Z, PLXND1, HLA-DMB, IGF1R, MITF, SFXN4, LMX1A, ADAM28, SLC24A3, TAP2, BTN2A2, HLA-C, DLG1, COPS7A, PALM2AKAP2, FBN2, HOXA7, SDHD, LMNA, INSR, SLC44A2, CATSPER3, ARL15, VPS53, APAF1, SLC28A1, CDC42BPA, CRISPLD2, ATXN3, WNT4, HLX, MAPT, HLA-DRB1, ZC3H7B, CDK15, COL6A1, FEZ2, MEIS1, PHGR1, KLHL31, PID1, GALR1, CLOCK, CRADD, SH3YL1, ID4, FLI1, VPS45, RFX7, SLC38A3, IGF2BP1, RXFP4, DOCK3, RAD51B, STX7, ACAN, MFHAS1, ZMIZ1, CSMD1, ANAPC10, MYO9B, STK35, CATIP, GATAD2A, FER1L5, TRA2A, ZCCHC2, NFE2L2, ABCC1, BCAR3, PKD1, PNPT1, CSGALNACT2, SLC5A8, IL20RB, SHC1, TTLL4, COL4A2, CXXC5, AFG2A, DNM2, UQCR10, RPS6KA5, SMTN, DEPTOR, GRB14, TLL1, OPRL1, RAMP2, TACR3, KLF14, STAU2, PEMT, TLK2, COPG1, HDGFL3, TMEM270, TNRC6A, GSDMC, KIF1B, TBX15, BPTF, HMCES, SV2A, PSMD4, ARNT, FLNB, KLHL29, PPARA, ZNF628, NSMCE2, GNA12, B3GNT8, UBA7, CCDC91, WNT3, NFE2L3, GATA4, ZCCHC8, BRAP, SPRYD3, ELMO1, GDF5, HLA-DQB1, GTPBP1, SLC39A8, TSHZ2, PRUNE1, BTNL2, SUSD5, KDM5A, DNAH10, MAP3K3, MFSD2B, TAOK1, COL9A2, CDCA2, CCDC66, CCHCR1, NCOA7, PHF21A, ADAMTSL3, PDE3B, RAB18, STAB2, TKT, ERRFI1, SDHA, ZNF462, ADAMTS17, SH2B3, ITGA9, RUNX1, MKX, COBLL1, EDEM2, TUT7, CDK6, RAB11FIP4, HMGN4, BOLA1, UBE2I, ARFGEF2, C17orf67, FGFR3, PTPDC1, ZNF536, SLCO6A1, CSHL1, EML4, PHC1, AFF3, SCMH1, CCDC3, CTBP2, SLC30A10, ADGRG6, POU5F1, VEGFA, PAPPA2, PPL, KIF9, RIC8B, AKR1C2, SNAP47, CHD8, FANCL, AKR1E2, ABRAXAS2, DCST2, COQ8A, ABT1, EZH1, SCARB1, SEMA3C, PEX1, JUN, TAB2, FAF1, NUP37, ASPSCR1, TNKS, DLAT, MAB21L4, TLE3, SCGN, CAND2, PLCE1, PTEN, VARS1, PRMT7, RASA2, PHTF2, CHSY1, EYA1, ASTN2, NKX2-1, HMGA2, GLI2, KDM2A, CCT6A, UBE4B, NRG2, SLC35D4, DTX1, ARMC2, CARMIL1, XKR6, RILPL2, WBP11, SNX10, ZNF638, BAZ1A, SMAD3, CDK10, SPOCD1, MRTFB, EIF2AK3, EFR3B, ANKS1A, PSORS1C1, CCNL1, COL8A1, HDGFL2, PDCD6, TFAP4, SNAI2, SCAND3, MCHR2, PLEC, LTO1, MXD3, AP3D1, MLXIP, WDR97, MCC, ELL, ITPR2, SLC66A3, HORMAD1, CDK2AP1, ELOVL4, GPD1, FIG4, CCDC62, ABCA1, SLC12A2, DSE, VGLL3, RYBP, ZFAT, RXRA, CAPZB, GABBR1, ERC2, KIF1A, SLC44A4, BNC2, CBFA2T2, MTHFR, FER, METTL8, MROH1, GH2, TMEM176A, SAMD4A, SREBF1, LTBP1, CLCN6, CALCR, WDR35, VMP1, PDE5A, BCL2L2, CMIP, RAF1, CPED1, SLC9A5, PNPLA2, ANXA9, GATB, TIMP4, JARID2, C16orf96, FGF18, CCDC92, NFIX, EFCAB12, FAM13A, SRP14, PDE8A, NRIP3, TSC22D2, BMP4, NFATC2, DYM, SOCS5, ATP2B2, INPP5E, ARHGEF15, MON2, APOLD1, ETAA1, CEP63, GRB2, PIGU, HSPA4, DEF6, SERPINH1, PPP2R3A, JADE2, MMS19, VPS37B, ANO3, PLAG1, TMEM165, CENPP, LAMB1, EBF2, H4C5, BAZ1B, MRPS33, RILPL1, SDC1, NEK4, SCG5, CCDC88B, PKN2, E2F1, EIF3H, BCL7A, BCL7B, TSEN2, HRCT1, ZFP36L1, SLC22A3, PIK3R1, DDX17, UBP1, PRPF3, TLN2, HERPUD1, ADAMTS3, SMOC2, PLCD3, PITX1, PRRC2A, TSPAN3, TBC1D14, CEP41, SHMT1, C8orf34, CFAP65, NFATC1, KLHL27, BCKDHB, NID2, NF1, CPA4, NPR3, NSD1, CD2AP, SH3PXD2B, BLTP3A, ADCY5, EDEM3, AKAP7, MRAS, MYO3B, INO80D, SPAG17, FGFR4, MEGF9, CDC42EP3, OPTC, GNAS, SPON1, SPDEF, SLC38A9, PITPNC1, ANXA5, PTCH1, H2BC9, VGLL2, GIP, NOG, SUGCT, KCNJ12, EPC1, NUCLEOLIN, IRS1, LRP4, IQCN, LY86, MROH9, NCOA1, ACOT7, EPB41L2, TCEA3, MTMR11, CTDSPL, ZNF184, TTBK1, DBNDD1, METTL1, BMF, SENP7, E2F7, C14orf39, STIL
Column: 41598_2021_89176_MOESM3_ESM.xlsx-leadSNPs-NEAREST_GENES
Caption: Supplementary Table S10

Genes (636): SERPINH1, DGLUCY, TLN2, ROBO1, GRB10, TAB2, MPHOSPH9, CHRNB1, FNDC3B, CENPW, ACVR1C, FLI1, GNA12, RNF150, PPM1B, DCST2, TRIM13, COL11A1, C14orf39, ZNF462, TCF7L2, SH3YL1, EFEMP1, ARID5B, TLK2, WNT3, PAM, NOG, KLF13, PITPNC1, NFIX, PPIF, KAT5, MKX, H2BC9, HHIP, SLC24A3, ITGB8, SPATA20, SLCO6A1, MYO9B, MON2, TSC22D2, PPL, VEGFB, CENPP, MECOM, TBC1D14, LIN28B, GLI3, PLEKHG4, GPD1, GLI2, SOX5, CXXC5, PDCD6, TMEM100, CDK10, GATA4, FIG4, EIF3H, PPP2R5A, CDKN2C, RALGAPA1, AKAP7, RBPJ, ARMC2, TBX4, FAM110D, PCSK5, COQ8A, DNASE1L2, SLC25A37, TENT5A, SCARB1, E2F1, TNRC6A, TFAP4, ITGB5, PTPDC1, BICC1, SPTY2D1, CFH, PTPN9, SELENOP, ZNF318, MAPKBP1, CDK15, GATB, ZNF568, DIS3L2, SEMA3D, EZH1, COBLL1, TASOR, LRP4, EMILIN2, COL6A1, PAPPA2, ARPP21, SBF2, PKN2, HOXA9, COL9A2, EML3, KCNJ15, COL15A1, KCNT2, ZBTB7B, ADAMTS17, DMAC2, PLCE1, RORA, FILIP1, UBE4B, ADAMTS5, RAD51, BMAL1, FANCL, AKTIP, ZNF521, IGF2BP2, PLXND1, DSTYK, BCAR3, METTL1, NMT1, MITF, TRAP1, ID4, PRKG2, KLHL29, DLG1, RIN3, BMP6, MAB21L4, FUBP1, CCT6A, UBALD2, ZSWIM2, NFE2L2, HOMER2, QSOX2, CEP63, APOLD1, NFATC2, FHL2, ZFP36L1, BMPR1A, CCDC88B, RUNX1, PLCD3, GNAS, CTU2, UXS1, ZMYM4, KCNQ1, ATG7, KIF27, ATXN3, PPARG, FBN1, SOCS5, UQCRH, GFPT2, CCDC91, PDE3A, NPR3, RABEP2, ERC2, OPTC, COLGALT2, NID2, HLX, GALR1, C16orf96, SUFU, FBLN2, ANAPC4, HOXC12, MAPT, MNS1, NCKIPSD, ADGRG6, MSRB3, CPEB4, OPRL1, CCND1, FFAR4, CTDSPL, PDE5A, SPOCD1, PPARA, MAMSTR, FGF18, MEGF9, EYA4, JARID2, PRDM11, HMGXB4, KIZ, ZBTB38, SMOC2, TACC3, HDGFL2, ADAMTS6, EDEM3, GDF5, MEF2D, ARHGEF15, REEP3, GNG2, ESR1, CABLES1, ABCC1, COPS7A, PLEC, SLBP, TCEA2, COL4A2, GRB2, CSPG4, ADAP2, ZNF678, NRP1, COL24A1, LAMA4, ABRAXAS2, PKD2L1, DNM3, SREBF1, RNF157, SNX10, APOC1, RAB18, C8orf34, LTBP1, CSTPP1, FOXP1, EPC1, LUZP1, ADAMTS10, NEK4, LMX1A, MROH1, LMNA, NUCB2, ADAMTS3, TSHZ2, UHRF1, COL6A2, TRIM41, MMS19, TMEM184B, PITX1, TMED7, BCL2L2, TLL1, CASTOR1, SKIC2, ANTXR1, CMSS1, GH2, CAPZB, CNTLN, PTPRG, MPPED2, EIF2AK3, PRMT7, ZNF366, SMAD3, IQCN, E2F2, SMAD6, IL20RB, PTPN14, PEMT, ASZ1, PNPLA2, FIGN, BEND3, KLHL31, ANO1, SPRYD3, PHTF2, ADAMTS2, SMTN, ERC1, EPHB1, CCDC66, BRAP, MTOR, PRRX1, GAL3ST1, ECRG4, MRPS33, BNC2, MFSD2B, CALCR, ARL15, COL5A1, TET2, IP6K2, DDX17, ILRUN, SMG6, ZMIZ1, ZNF367, DIP2B, KDM2A, CDK6, TAOK1, SPIRE2, PBRM1, GATAD2A, RARB, GIGYF2, SH2B2, DOCK3, PASK, MAPK4, LRP5, WNT4, VEGFA, CSGALNACT2, NCOA2, MCC, THADA, BCL2, SGF29, DEPTOR, ADAMTSL3, GMDS, SLC9A5, SLC22A3, PML, ITGA11, USP37, ERRFI1, FOXP2, BICD2, KDM4B, SFXN4, CTBP2, AVL9, KIF9, LITAF, ST7L, LOXL1, HCAR1, ADORA1, DTX1, ELMO1, TEAD1, SCMH1, BMF, TMEM176A, EBF1, RREB1, ZNHIT6, METTL8, CRISPLD1, GRIK2, NPAS2, PIK3R1, LTO1, NFATC1, DEF8, CAPRIN2, INPP5E, SLC39A8, ADAMTS8, DSE, CMIP, STK35, C17orf67, ZNF354C, PHGR1, IGF2BP1, CAVIN4, ZCCHC2, HORMAD1, RFX7, SLIT3, ACOT7, RXRG, H2BC5, RXFP4, PLEKHA1, HOXC13, ZBTB4, AP3B1, APAF1, SUGCT, PALM2AKAP2, SDHA, CREB3L2, RPS6KB1, STC2, INSR, CDC42BPB, FER, ASPSCR1, ABHD5, PARP12, LCORL, HMGN4, HERPUD1, CRIM1, AFF3, CD2AP, GLIS2, AHNAK, TRIP11, E2F7, LATS2, CDCA2, NUCLEOLIN, SH3PXD2B, AUH, SPON1, TMEM219, CAVIN1, GSE1, STX7, WASHC3, PEPD, TACR3, ADGRV1, SUPT3H, GLCCI1, WDR97, FAM13A, ZNF628, EBF2, USP3, CRPPA, PPIP5K2, NAT14, LEPR, ZC3H7B, CYBRD1, SLC38A9, CLCN6, RBMS1, TUT7, HSPA4, SKOR2, ETAA1, VMP1, TMEM175, RYBP, DBNDD1, L3MBTL3, RIC8B, PHC1, SERPINA1, TSPAN3, CATSPER4, SLC66A3, LYZL1, JAZF1, DLAT, DNMT3A, FER1L5, RAMP2, USP49, UQCR10, PRTFDC1, ZC3H11B, SLC28A1, PCCB, KLF14, ZFAT, CREB5, PCGF5, AFG2A, NR3C1, PTCH1, COL4A1, ZNF536, MLXIPL, ZHX3, WNT2B, RBL2, LAMB1, MSR1, CCDC12, TBX15, RPS6KA5, SMOX, SNAP47, COL8A1, SAMD4A, ZNRF3, RAI1, ARFGEF2, TSEN15, PPP2R3A, ADCY5, E2F3, SHBG, EXOSC9, DAB2IP, ACAN, KDM5A, PHF21A, TLE3, CSMD1, SLC44A2, RSPO3, SLC5A8, NFATC4, TBX18, ANXA5, PLCL1, SRFBP1, MMP16, GIP, PID1, CSHL1, NRIP3, FEZ2, TNFAIP8, ATAD2B, FGF1, TTLL4, HDAC11, CLEC16A, WSCD2, SETBP1, EPB41L2, XPC, UBP1, ABCA1, CCDC3, BPTF, FAF1, SCG5, EML6, KCNJ12, PRPF3, JHY, FLNB, PARPBP, RRAS2, AP3D1, ELMO3, ATP13A2, PGP, SH2B3, PRR5L, EPO, TET1, AKR1C1, EML4, CYTL1, PTH1R, MATN3, B4GALNT3, FBXW11, MBTD1, INO80D, HMGA2, CHSY1, ERLIN1, STAT5B, MYO3B, OGFR, SUSD5, GTPBP1, AMPD3, HMGA1, STAU2, SPSB1, LTBP2, BBX, UPF3A, DNM2, SKIDA1, TSPAN9, ZNF638, VGLL2, TCF15, MRAS, HRCT1, SOCS2, BMAL2, RAD51B, STAB2, HOXC4, EYA2, NUP205, WDR35, CHD8, VRK2, ZNF423, RGP1, ITGA9, ITIH1, FBN2, CPA1, WBP11, AOPEP, FGFR4, VGLL3, RFLNA, MSI1, CHCHD7, MYEOV, SNAI2, SDC1, TGFB2, MFHAS1, SEMA3C, CRADD, SHLD1, PUM1, DKK3, CLOCK, BCKDHB, ATXN1, DYM, RAPGEF3, DENND2B, PTEN, BABAM2, PHF20, KIF1B, PDPK1, CPED1, WDR81, PKD1, PSTPIP1, MTMR11, SENP7
Column: 41598_2021_89176_MOESM3_ESM.xlsx-GenomicRiskLoci-nearestGene
Caption: Supplementary Table S10

Genes (666): PUM1, PPM1B, SLBP, DENND2B, KCNJ12, ADAMTS5, FANCL, CRISPLD1, ITIH1, ETAA1, NUCB2, EML6, ANO1, SHLD1, ARFGEF2, TRIM13, ERC2, SPSB1, TEAD1, MON2, TGFB2, ZNF354C, EYA4, PAPPA2, KIZ, TMEM100, KCNT2, KLHL27, PAM, BRAP, RRAS2, LTBP2, COL6A2, PHF20, AFG2A, DDX17, ASZ1, CAPZB, CDK10, ADCY5, BMP6, SH2B3, PEMT, SGF29, DIP2B, SOCS2, BNC2, SPIN1, TCEA2, ADAMTS10, MYO9B, KCNJ15, ABRAXAS2, PGP, SMOC2, DLAT, RXFP4, ZNF521, CDC42EP3, CASTOR1, DEPTOR, H2BC5, NFE2L3, NFATC2, ZNF318, CHRNB1, EML3, AHNAK, PTPRG, CPA1, PCSK5, PALM2AKAP2, ATXN1, INO80D, PITPNC1, MYEOV, COL18A1, USP49, STX7, SH3PXD2B, TMEM176A, FGF18, NUP205, HMGA1, SDHA, ATP13A2, ANXA5, MAMSTR, KDM4B, SCMH1, LMX1A, CTBP2, HHIP, ZFP36L1, RALGAPA1, ZMYM4, TBX15, SLIT3, IP6K2, SLC24A3, RBMS1, SETBP1, ELMO1, CMIP, TRAP1, GAL3ST1, SLC5A8, CCND1, COQ8A, DIS3L2, PLEC, MRAS, ZNF366, PSTPIP1, NCOA2, SUSD5, EN1, CRADD, EPO, ITGA9, SNAP47, RBPJ, EPB41L2, DCST2, PTPDC1, EPC1, FAF1, TRIM41, RGP1, STC2, NFE2L2, APOLD1, RABEP2, RFLNA, USP37, NMT1, PML, FLNB, RNF157, BCAR3, RXRG, LCORL, CFH, LTBP1, TBX4, UBP1, GATAD2A, HMGXB4, MMP16, E2F7, MECOM, SLCO6A1, CSTPP1, FGF1, TET1, BMAL1, JAZF1, OPTC, MROH1, PHC1, SMTN, RYBP, PHGR1, COL6A1, VGLL3, CLCN6, PCGF5, SPON1, GLIS2, DKK3, AKR1C1, TSC22D2, APAF1, CTU2, CCN1, BCL2L2, AQP1, MTMR11, WDR81, SELENOP, PPIP5K2, VMP1, MAPK4, ADAMTS17, PDCD6, NKX2-1, SFXN4, PBRM1, NPAS2, RAB18, PTPN9, DSE, ZNF568, SPTY2D1, GRB2, MRTFB, FGFR4, SUPT3H, FNDC3B, TTLL4, PPIF, PKD1, B4GALNT3, BMP4, NFATC4, FER1L5, CSHL1, STAB2, INSR, AP3D1, AOPEP, LRP5, ZFAT, GSE1, TBX18, MAB21L4, GATB, PPP2R3A, DTX1, CLOCK, CTDSPL, BMPR1A, ABHD5, TSEN15, FEZ2, OPRL1, PRDM11, ZBTB38, ZBTB7B, RPS6KB1, KLHL31, TCF7L2, PTCH1, FBN1, PASK, SEMA3C, CDC42BPB, JUN, CDCA2, ZCCHC2, TACC3, METTL1, ZNF628, CHSY1, XPC, SRFBP1, ZNF536, SNAI2, PRR5L, MEGF9, SSC5D, GH2, TLK2, PHF21A, QSOX2, SLC44A2, SLC39A8, HSPA4, CEP63, COPS7A, HOXC4, CAVIN4, TFAP4, RAD51B, GNG2, WBP11, FBXW11, PPARG, HORMAD1, UBE4B, ZC3H7B, COL4A2, ACAN, TMEM219, TMEM184B, ITGB8, DNM3, COLGALT2, COL9A2, PHTF2, E2F1, ARMC2, KLF13, PIK3R1, DAB2IP, SEMA3D, EMILIN2, DLG1, SKIC2, SMOX, KCNQ1, WASHC3, RUNX1, SHBG, ATXN3, ZDHHC7, CENPW, C17orf67, GMDS, MSRB3, RAI1, CYTL1, ATG7, DNMT3A, FOXP1, PLCD3, STAT5B, FAM13A, SH2B2, AMPD3, SERPINH1, SPRYD3, GIP, RIC8B, STK35, PLXND1, MAFB, COBLL1, MITF, LRP4, BMAL2, TSPAN3, SLC38A9, COL11A1, SBF2, COL8A1, ERC1, MTOR, IL20RB, BABAM2, CABLES1, KAT5, GFPT2, DUT, NFATC1, LTO1, ACVR1C, RARB, HCAR1, TCF15, E2F3, PLCE1, FFAR4, MSR1, UBALD2, CRIM1, REEP3, ESR1, TNRC6A, PNPLA2, SENP7, NOG, AFF3, ARHGEF15, ERLIN1, PDE3A, FAM110D, DBNDD1, FIGN, SMAD3, CREB3L2, AP3B1, LMNA, MLXIPL, CRPPA, SLC30A10, UQCRH, THADA, DNM2, GLI2, RSPO3, MNS1, C8orf34, EFEMP1, SLC66A3, KIF1B, AVL9, TASOR, ANAPC4, CMSS1, NEK4, KIF9, TAOK1, ARL15, E2F2, PARP12, TENT5A, CDKN2C, LY86, SKIDA1, LITAF, HERPUD1, LAMB1, HLA-A, PDE5A, PID1, PPP2R5A, PRTFDC1, DMAC2, UHRF1, NRP1, GALR1, SLC22A3, EXOSC9, SOCS5, KDM5A, L3MBTL3, C16orf96, CD2AP, USP3, KCTD6, BCKDHB, SCARB1, TSPAN9, B3GNT8, KDM2A, NCKIPSD, ZSWIM6, CCT6A, ITGA11, RFX7, ERRFI1, CAPRIN2, RAD51, HRCT1, ANTXR1, TET2, ADAMTS2, PLEKHA1, RBL2, PLCL1, MYO3B, JUND, LUZP1, ROBO1, ABCA1, NRIP3, ASPSCR1, PLEKHG4, CPED1, PPL, APOC1, ZNF678, JARID2, RNF150, GTPBP1, MATN3, BBX, GLI3, GATA4, KLF14, MEF2D, MPHOSPH9, CCDC88B, ITGB5, PTPN14, JADE2, CALCR, GRB10, NR3C1, ZMIZ1, CCDC12, BEND3, METTL8, ZNRF3, DGLUCY, NFIX, CSPG4, UBE2I, PKN2, TAB2, SOX5, HLX, LYZL1, CSMD1, GSDMC, C14orf39, CDK15, ADAMTS6, SPATA20, ABCC1, NPR3, KLHL29, ECRG4, PKD2L1, ADAP2, ZSWIM2, HDGFL2, EPHB1, SMG6, COL5A1, ADAMTS8, MPPED2, VEGFA, CREB5, ADORA1, EDEM3, PTEN, STAU2, ZBTB4, TMEM175, NUCLEOLIN, PDPK1, BMF, EIF2AK3, ADAMTS3, EYA2, CLEC16A, HOXC12, MBTD1, EZH1, CATSPER4, IGF2BP2, EML4, SNX10, CCDC3, SERPINA1, FBN2, CSGALNACT2, PARPBP, ID4, COL4A1, GDF5, SUGCT, ZNF423, SLC9A5, IGF1R, ABT1, TMED7, MRPS33, CCDC91, JHY, TNFAIP8, ADGRV1, CNTLN, FER, RREB1, ZNF462, CHD8, RAMP2, DSTYK, FUBP1, AKTIP, TSHZ2, ARID5B, GRIK2, GNAS, PRMT7, FOXP2, GNA12, MKX, TSEN2, DEF8, ZNF638, H2BC9, ATAD2B, MCC, PITX1, ZHX3, MAPKBP1, OGFR, ACOT7, HOXA7, LIN28B, TLE3, GPD1, ADAMTSL3, ILRUN, SUFU, RPS6KA5, COL24A1, SCG5, SDC1, LAMA4, IQCN, TACR3, CENPP, PEPD, SPIRE2, UQCR10, PPARA, DNASE1L2, HOMER2, RIN3, BPTF, ARPP21, UPF3A, CXXC5, BICC1, DYM, WNT4, WDR97, ZNF367, NPVF, FLI1, SLC25A37, KLF6, PRPF3, TUT7, RORA, PTH1R, MAPT, IGF2BP1, CDK6, MSI1, PRKG2, LEPR, AUH, EBF1, TBC1D14, CAVIN1, LATS2, WSCD2, SPOCD1, ST7L, MCHR2, MFSD2B, FILIP1, SAMD4A, ZNHIT6, NID2, COL15A1, BCL2, VEGFB, FHL2, VGLL2, LOXL1, SH3YL1, KIF27, TRIP11, ADGRG6, SREBF1, MFHAS1, SKOR2, TLN2, ELMO3, CYBRD1, BICD2, RXRA, EIF3H, INPP5E, TLL1, SLC28A1, SMAD6, GLCCI1, RAPGEF3, PCCB, UXS1, WNT3, HMGA2, FIG4, EBF2, CCDC66, VRK2, WDR35, CPEB4, DOCK3, ZC3H11B, FBLN2, CHCHD7, AKAP7, HDAC11, GIGYF2, PRRX1, MMS19, WNT2B
Column: 41598_2021_89176_MOESM3_ESM.xlsx-GenomicRiskLoci-NEAREST_GENES
Caption: Supplementary Table S10

Paper: PMC8139988 (part 2 of 4)
